Paper: PMC7487065
Gene lists read by software from the paper's tables and supplementary files (Rummagene). Names were converted to human gene symbols, whatever the organism studied; row order is not kept.

Column: v1.xml-Table_2-Symbol
Genes (20): ADGRB1 AKT1 AKT2 APAF1 CCNG1 CDKN1A CTNNB1 FAS FGFR2 MAPK8 PERP PIK3C2A PIK3R2 PIK3R4 RPRM SERPINE2 SNAI2 THBS1 TOPBP1 TP53INP1

Column: v1.xml-Table_3-Unnamed_0
Genes (32): AKT1 ATP2B2 AXIN2 CALB1 CDH6 CDKN1A CHD7 CRLF1 CTNNB1 EDA2R ETV4 GADD45GIP1 GJA1 GPR65 ITGB4 KLF13 KLF4 KLF5 LGR4 LHX1 MAPK8 MMP19 PCDH8 PDE5A PTCH1 RNASEH2A RUNX2 SLIT2 SP6 TCF4 TEAD1 WNT11
